Source: Rummagene, which extracts columns of genes from supplementary tables. Genes are given as human symbols even where the study used another organism, and not in the table's order.

Genes (5): GSTM2, IL6R, FGFR3, EPB41L1, CIB1
Column: v1.xml-Table_5-Gene

Paper: PMC13800032
